Paper: PMC7499868
Gene lists read by software from the paper's tables and supplementary files (Rummagene). Names were converted to human gene symbols, whatever the organism studied; row order is not kept.

Column: 12014_2020_9296_MOESM3_ESM.xlsx-Details_DELETE-Gene_name
Caption: can be quantified by PRM in crude CSF. A total of 120 of the 1**3**  Additional file 3: Table S3. 120 proteins from Table S1 found in the DDA protein depth experiment
Genes (96): RGMA PCSK1N SLITRK5 EPHA7 GRIA4 CHI3L2 RNASET2 MAN2A2 CHL1 FGFR3 HYOU1 IGSF8 KLK6 CHGA LYVE1 DCC THY1 APLP1 CTSB NPC2 ADA2 CNDP1 FMOD PTPRS CDH2 C1R ATP6AP1 CCDC126 PTPRN JCHAIN FBLN2 ADGRB2 CD44 FCGBP EPHA4 NRXN2 PLD3 CDH13 NRCAM NFASC PTPRF CHI3L1 LGALS3BP NRXN1 RTN4RL2 CUTA NPTXR CD163 NEGR1 DSC2 PLXDC2 C1QC PCDHGC5 SORCS3 CDH4 PCSK1 SHISA5 SEZ6L2 SCG2 OMD NPTX1 PTPRD CALY MMRN2 CNTN1 BSG ST3GAL6 NPDC1 APP PNOC COL6A3 SCUBE2 ANG CADM2 RBP3 TCN2 CST3 VSTM2A PRNP C1QB POMGNT1 B2M SLC39A10 OLFM1 RNASE4 FSTL4 PTPRN2 L1CAM CTSH SLITRK1 LINGO1 NRN1 CDH10 SLITRK4 OPCML FGL2

Column: 12014_2020_9296_MOESM3_ESM.xlsx-Details_DELETE-Gene_name_1
Caption: can be quantified by PRM in crude CSF. A total of 120 of the 1**3**  Additional file 3: Table S3. 120 proteins from Table S1 found in the DDA protein depth experiment
Genes (20): SCG2 PCSK1N L1CAM SEZ6L2 CD44 APLP1 GRIA4 COL6A3 EPHA4 NRCAM NRXN2 NRXN1 KLK6 CDH13 CHGA PTPRD RNASET2 B2M FSTL4 JCHAIN

Column: 12014_2020_9296_MOESM9_ESM.xlsx-Peptide_Ratio_Results-Gene_name
Caption: biomarkers for MS. The complete results from this test is found in Additional file **9**  Additional file 9: Table S7. Data from the PRM RRMS vs. OND experiment
Genes (24): CD44 RNASET2 B2M CDH13 APLP1 C1R FSTL4 PTPRD CHI3L2 OMD PCSK1N EPHA4 KLK6 COL6A3 C1QC GRIA4 NRXN2 SEZ6L2 SCG2 L1CAM JCHAIN CHGA NRXN1 NRCAM

Column: 12014_2020_9296_MOESM4_ESM.xlsx-Proteins_ID_DDA-Gene_Name
Caption: was separated into eleven fractions and analysed by data-dependent acquisition (DDA) MS/MS, resulting in 119**4**  Additional file 4: Table S4. All 1194 identified proteins from DDA protein depth experiment
Genes (1118): WLS MGP CFI PSAP OMG ABCC12 SELL H2AC11 FAT2 F13A1 MAN1C1 NPTXR GPLD1 LFNG LBP CALM1 HEBP2 DKK2 LAMA5 RIDA BCHE DNER OGN SLC12A2 PGRMC1 FAM234A ECM2 THBS2 CPN2 GLRX PKDCC TPI1 IGSF8 ADAM9 ALCAM C1QB C8A HSPG2 SPINT1 PCDH7 GALC H2BC12 AVP YWHAB RDX CANT1 NTNG1 B4GALNT1 LAMA4 HPX C1QL3 CDH2 IGFBP7 NLGN1 FSTL4 PGD CLSTN1 PPIA FBLN1 CRYM C1S BMP1 SERPINF1 MDGA2 APOE PREP EGFLAM STC1 PTPRN LAMC1 CRTAC1 YIPF3 SORL1 FABP5 SYT11 TIMP4 TAGLN CKB GANAB KLKB1 LTBP1 CALR RARRES2 MSN LAMC3 TMEM132A NRN1 EFNA1 RAD23B EFNB3 VWA1 ADAM23 PRG4 VWF PLG NTRK2 CST6 NUCB1 LAYN EPHA10 GALNT2 EPHB6 ICAM2 ACTA2 ENTPD6 CTSD ZP2 LTA4H PCDHGC5 GPR37 PTPRG SLITRK3 NBL1 ENO2 NTM C5 LY96 CLN5 VNN1 LRRN1 SOD1 HSPA8 SELENOM CXCL16 GOLM1 TMSB4X DMKN PTPRJ DGCR2 FAM241B SCG5 FGFR2 EDIL3 OXT CELSR2 JCHAIN IGFBP2 C9 LGALS3BP CHST7 DSC3 PPP5C TGOLN2 C1QC FGFR1 UBE2N BIN1 C1QTNF4 OLFML2B ATP1B1 PTMS CALCB BCAN LSR IGSF21 EPHA4 FGFR3 TXNDC17 DSC2 CNTN5 NRP1 FCGBP HEXA TTR ALDOB C1QTNF1 MMRN2 PRRT2 COL1A1 VASN DIPK2B APLP2 ANG SH3BGRL3 C1R PCDH1 EFNB2 MSLN SHBG TMEM59 FGB FSTL3 FAM171A1 APP APOL1 MMP2 KREMEN1 ADGRL3 PCDH19 EXT2 PLXNB2 C3 CDH5 GLIPR2 PDIA4 SCRG1 HAPLN2 SPINK5 MARCO FAIM2 CA11 GLOD4 FUCA2 COL4A2 GALNT15 TMEM25 ADAM11 PCDHAC2 DDRGK1 MST1 NRXN1 PRNP RBP3 RGMA ITGB4 MCFD2 FGL2 TF NOTCH2 MAN1A1 RTBDN ARMH4 INHBA PPT1 QPCT GOT1 HSPA1A SRPX PLXDC2 GASK1B PCSK1 SLC39A10 IGLON5 GAP43 RNASE2 FOLR2 LRG1 ROBO2 F7 MDH2 YWHAQ SUMF1 IMPA1 SSC5D NICOL1 ORM2 HSP90B1 MAN1B1 KIT CACNA2D2 NQO2 MMP14 FMOD CA4 COL6A1 CNTFR EPB41L3 LGI1 HYAL1 APOB FBLN2 ACHE CTSF RCN2 PCDHGC3 SERPINE2 SECTM1 PTPRT CGREF1 ATP1B2 TFRC PLOD1 GNS ADAM15 ACTB PTGDS LYNX1 CNTNAP4 HSP90AA1 OSCAR PNOC JAML PROS1 HLA-B TXNDC5 ALB DBH L1CAM RELN SERPINA3 SLC3A2 CFHR2 PEPD CFL1 GDI2 C4BPA SCG2 PTPRS MEGF8 ITIH4 HSPA13 PPIC SEMA3F A2M PDIA6 CP ADGRL1 FAH PRRG1 PDGFRB CD55 CLUL1 LAMB2 LYPD6B SBSPON MPO CDH13 BASP1 ZFR MDH1 CSPG4 GRN ALDOA HLA-C AFM SEMA7A PLOD3 MDGA1 GGH IL1RAPL1 CLMP SPRING1 DDAH1 KRT10 NRP2 OLFML1 CBLN2 EEF1A1 SPP1 ADA2 GALNT18 GPC1 FBN1 LAIR1 LDLR ADAM17 RNASE1 MCAM NID1 LRP1 CEL GSTP1 GFRA2 SHISA5 HMCN1 UNC5C CTSB CNTN6 SLIT1 EPDR1 QSOX1 PCDH10 IFNAR2 LRRC4B NTRK3 C8G CNDP1 ITGB1 TNXB CAMK2G HP ITIH2 MSTN PCSK1N SERPINA1 CBR3 TUBB4A MIA3 GAPDH TXNL1 PEAR1 EPHB2 B3GNT2 CACHD1 HBA1 YWHAZ PRDX1 EFCAB14 AHSG PIK3IP1 APOM VSTM2A THBS1 FETUB PLS3 IDS ABHD14A ISLR UCHL1 TPP1 SLPI NRCAM STMN1 CDHR1 PRDX2 RNASE4 ATRN ARHGAP36 CLEC11A GALNT16 GABARAPL2 APOD OMD ITIH3 YWHAE LMAN1 CACNA2D1 MB CPB2 IGFBP6 C2 SPINT2 CADM1 PRAP1 MFGE8 SNED1 LYZ PPIB PEBP4 DKK3 A4GALT UBA1 ANGPTL1 LTBP2 LRP1B GPC4 CDH4 SEMA6A CDH6 TREM2 COL14A1 ECRG4 PRSS8 VCAM1 GC IGFBP5 RECK DSC1 POSTN MAN1A2 CFB ATP6AP2 S100B PLA1A FLT4 CNTNAP3 SEMA3B PTPRK RTN4RL1 XXYLT1 QSOX2 ATP6AP1 KNG1 SORT1 PVR PEBP1 CD44 QDPR CALB1 RGS8 NPTN CLIC4 PGM1 APOC2 NECTIN1 SIAE CD248 AMPH A1BG CST3 WFDC2 COL5A1 B3GALNT1 COLEC12 ERAP1 CHST15 SLC5A5 SUMF2 APOC1 SPON1 MLEC SFRP4 FAT1 SEMA6B CTSC PRL ESD NPDC1 CADM4 PLD4 GPR37L1 CHI3L1 MT3 CPB1 SERPINC1 F9 CRELD1 LSAMP EPHA5 DNAJC3 ERBB3 MASP1 NFASC PROC APOF IGFBP3 MINPP1 CLSTN2 CPE SDC1 ADGRB3 PCSK6 SEMA4B IGFBPL1 IGSF1 SERPINA4 SKP1 TMPRSS5 SLURP1 PTMA C4A LGMN CUTA LTF PROZ PTPRF PRSS23 GALNT6 NSF SLC6A1 TMEM132B BSG F13B GALNT10 AMY1A ADAM22 BCAM HGFAC CBLN3 CHGB CD99L2 IGF2R NIF3L1 COL5A2 CACNA2D3 CHGA PRRT3 AHNAK ZGRF1 B2M MT1E TAGLN2 NCAM1 PIGR AGT COL6A2 LIPA LYVE1 PTPRZ1 SLITRK1 ADM ALDOC LAMB1 CALY NUTF2 FAM20C HEG1 SERPINF2 GOLM2 MFAP2 CDH3 TMSB10 HTRA1 OSMR CNTNAP2 GALNT1 COL15A1 KRT9 VSTM2B CDH11 MGRN1 ABI3BP AEBP1 TIE1 LCN2 NLGN4X CD14 CPD ESAM HAVCR2 MGAT1 COTL1 MFAP4 PARK7 ECM1 IL1RAP DCN SMPD1 POMGNT1 EFNA3 CDH7 ADGRB1 ITGA7 MRC2 PLXNB3 RNH1 ST8SIA3 ASPH CADM2 CXCL12 SERPING1 VMO1 GAA NCAM2 RNASET2 GDF11 CD59 CHRDL1 MGAT2 ITIH5 SMPDL3A CD58 ROBO4 FRRS1L RGMB CRB2 COL6A3 LCAT PDGFB PFN1 RCN1 MEGF10 LOXL1 APOC3 ADAM10 ICAM5 GPI NPNT HEPACAM CNTNAP5 FCGR3B NEU1 SELENOP DLST CPAMD8 TIMP2 CD320 SERPINA10 SORCS1 FTH1 ATF6B SAA4 ADAMTSL2 CSF1 ATP1A1 FLNC VTN MYOC NRXN2 SERPINA5 EPHA7 ACYP2 PRELP GALNS JAM3 TPM3 ASAH1 TYRO3 CFHR1 GRIA4 CDH8 BGN CALCA B3GAT3 C4B CARTPT NRG3 SST C1RL LRTM2 ENDOD1 NPTX2 KLK6 CFHR3 NPC2 EXTL2 TFPI EZR FBLN7 GSS LDHB PGLYRP2 SLITRK5 CD84 DBI MANSC1 SPOCK2 IGFBP4 LRP11 NDRG2 FXYD6 SERPINA7 MAN2B1 AGA TOR1B MIA C16orf89 COL1A2 FN1 PAPPA2 PRKCSH TXN GM2A TGFBR3 ENO1 TCN2 PTN SPOCK1 RNF13 SPARCL1 PODXL2 CCN2 APOA1 NELL2 SERPIND1 SMPDL3B UQCC4 SEZ6L SDCBP XYLT2 PPBP SEMA6C IGFALS CD93 ADAMTS4 STC2 DSG2 NETO1 PLTP TKT CTSS WNT4 GLG1 SCG3 LTBP4 RTN4R IGLL1 CAMK2A COL3A1 PCOLCE KCTD12 NCAN H4C1 CHRD SLITRK4 CLSTN3 ABCA2 C1GALT1C1 F12 CD163 HLA-A CCN5 MBL2 PDIA3 CPQ LDHA COL12A1 ROBO1 THY1 CFH CPA1 CAMK2B TIMP1 CD200 FCGR2A WDR1 HS6ST1 SMOC1 NEGR1 NENF STX7 CNTN2 CFD MYL6 EFEMP1 ISLR2 CD81 HS6ST3 OLFML2A APLP1 ENOPH1 CTSH FSTL1 OAF CHAD NECTIN2 FLRT1 C1QA CSF1R CHIT1 FSCN1 CNTN1 PENK ITM2B PTPRR CCDC126 ITIH1 XYLT1 GDA MAN2B2 TMEM132C PTK7 NOTCH3 KRT14 SLC39A12 JAM2 PROCR HNRNPA1 GPNMB PGAM1 CPN1 CBR1 TTN BLMH ST6GALNAC1 INHBC DEFB1 EPHB4 DIPK1C CNTN4 GDI1 RBP4 NHLRC3 PCMT1 CTSA PODN NID2 HEXB IGF2 TMEM59L EFNA5 AKR1A1 MATN3 PRCP ELN FUCA1 METRNL B4GAT1 TBCA MRC1 GPR158 COL28A1 LDLRAD3 PLXDC1 MEGF9 TGFBI VCAN ART3 MELTF P4HB PCYOX1 FGFBP2 CRISPLD1 FAM3C PGK1 PCDH9 CRISP3 AGRN AXL CLIC1 APOA4 APOA2 ORM1 MAN2A2 SCUBE2 F2 CSPG5 TNC MYDGF ITGBL1 VSIG4 TMEM132D CSMD2 SDF4 CDH15 C6 HPR DGKE MXRA8 TPBG PTPRD ADGRG1 HSPA5 EMILIN1 ARHGDIA KRT1 NPY TMEM198 LAMP1 CTBS POTEJ FGG SGCE VGF HBB DPYSL2 GASK1A CHID1 CHL1 BAMBI BTN2A1 RNF11 MARCKS ASTN1 HABP2 PLD3 PCDH8 GPX3 PRDX6 EMILIN3 CADM3 SELENBP1 AMBP ENPP4 PTPRN2 PECAM1 RTN4RL2 SEMA3G ST13 FBLN5 LMAN2 POP1 CCL18 COL21A1 HRG UNC5D MAMDC2 FLNA NEO1 PCDH17 CTSZ SEZ6L2 MMP28 POFUT4 NPTX1 DCC CHST3 HSPE1 CTSL EFEMP2 C8B PRKAR1A NAGLU ACVR1B GAS6 MANBA ADAMTS1 B4GALT1 LY6H CEMIP CLEC3B AP2B1 CTHRC1 OPCML SCUBE1 LUM GOLIM4 DPP7 SIRPA HYOU1 YWHAG LAMA2 ADIPOQ F5 PAM PLAUR CTSO GSN OLFML3 C6orf120 PON1 NSG1 CANX CDH10 ARSA PSMA5 CHI3L2 EGFR CYP7A1 NUDT3 ANGPTL2 SERPINA6 KRT18 CNTN3 EFNB1 C7 GALNT7 SPOCK3 ADAM28 GBA1 SH3BGRL DPP6 DDR1 APCS MAG SOD3 OLFM1 DCD FABP3 LY75 SEMA6D COMP APOH MAN2A1 THBS4 EIF4G3 PI16 CD109 SAA1 BPNT2 NLGN2 SULF2 CPVL ESM1 SLC38A10 YWHAH NPPC GINM1 CBLN4 ACAN NUCB2 SAA2 MATN2 GRB2 ICOSLG NRXN3 PLXNB1 TALDO1 COL18A1 FERMT3 SERPINI1 CLU LINGO1 SORCS3 PCSK2 PAPLN CD5L SEZ6 LILRB4 ANGPTL7 TMEM132E MANEAL JAG1 CSF2RA CBLN1 BTD KIAA0319L ENPP2 SRGN ENPP6 PODXL F10 ERP44 FKBP1A LCP1 NAXE PDYN MOG DAG1 MMP17 WFIKKN2 LTBP3 FGA ST3GAL6 FRZB FSTL5 SFTPD SPARC TNFRSF21 SUSD5 UBB CCL14 PCSK9 TNR CCDC40 AJAP1 LGALS1 VIM IL6ST GAL3ST4 VCL ADAMTS8 STAB1 F11 PKM KLK11 MGAT5 AZGP1 ABCA12 MYH11 CPM LYPD1 VWA7 S100A4 GNPTG STX12 ADGRB2 NPEPPS
